Paper: PMC8909868
Source: Rummagene, which extracts columns of genes from supplementary tables. Genes are given as human symbols even where the study used another organism, and not in the table's order.

Column: cells-11-00815.nxml--Localization
Caption: exchangers are modulated, and can be classified according to their localization and expression level (**Table 1**)  Dysregulated Ca2+ transportome in human HCC as potential targetsCACNA1HUpregulatedDownregulatedSTIM1MICU1
Genes (9): TRPM7, TRPM2, MCU, TRPC6, TRPV2, TRPV4, ATP2A3, MCUR1, ATP2A2
